Paper: PMC4428033
Source: Rummagene, which extracts columns of genes from supplementary tables. Genes are given as human symbols even where the study used another organism, and not in the table's order.

Column: srep10114-s1.pdf-0-Genes
Caption: Supplementary Information
Genes (6): GJA8 GPHRB NBPF15 PPIAL4A PPIAL4E PPIAL4F

Column: srep10114-s1.pdf-0-Genes_1
Caption: Supplementary Information
Genes (7): GPHRB H2BC18 NBPF11 NBPF14 NBPF15 PDZK1 PPIAL4A
